Source: Rummagene, which extracts columns of genes from supplementary tables. Genes are given as human symbols even where the study used another organism, and not in the table's order.

Genes (8): POU5F1, NPPA, CCN2, ACTA2, CILP, LIN28A, NANOG, SOX2
Column: mmc2.docx-1-Pluripotency_genes
Caption: Multimedia component 2

Paper: PMC8350375
